Paper: PMC4482623 (part 1 of 41)
Source: Rummagene, which extracts columns of genes from supplementary tables. Genes are given as human symbols even where the study used another organism, and not in the table's order.

Column: pone.0130743.s009.xls-Top_1-Unnamed_3
Caption: percentages of proteins ranked by LSED-XC methods and XC methods in Drosophila melanogaster, see **S5 Table**  The true essential proteins in the top percentages of proteins ranked by LSED-XC methods and XC methods in Drosophila melanogaster.(XLS)  Click here for additional data file
Genes (41): CDK8 E2F2 EDAR ELP1 ESS2 GRP IL6 MED10 MED11 MED14 MED15 MED16 MED17 MED18 MED20 MED22 MED23 MED24 MED25 MED27 MED28 MED30 MED31 MED4 MED6 MED7 MED8 NDUFB6 OPRM1 SLC7A1 SMARCA2 SMOX SSBP3 TAB2 TADA2B TAF1 TAF4 TAF5 TAF8 TP53 XPO6

Column: pone.0130743.s009.xls-Top_1-Unnamed_6
Genes (42): CDK8 DIS3 EXOSC1 EXOSC10 EXOSC4 EXOSC6 EXOSC7 HCFC1 IRF6 KAT2B KITLG MED10 MED11 MED14 MED15 MED16 MED17 MED18 MED20 MED23 MED24 MED25 MED27 MED30 MED31 MED4 MED6 MED7 MED8 NINL NOP56 OPRM1 PSMC4 REL RIPK4 SMARCA2 SSBP3 SUPT6H TAF4 USE1 XRCC5 ZZZ3

Column: pone.0130743.s006.xls-Top_1-Unnamed_3
Caption: percentages of proteins ranked by LSED-XC methods and XC methods in Saccharomyces cerevisiae, see **S2 Table**  The true essential proteins in the top percentages of proteins ranked by LSED-XC methods and XC methods in Saccharomyces cerevisiae.(XLS)  Click here for additional data file
Genes (34): ABCC8 ACVRL1 BMS1 BTAF1 CD1A DHX15 DKC1 DSN1 ENG EPHB3 GTPBP4 HAS1 KAT2A KCNJ11 KRR1 NAB2 NAP1L3 NOL6 NOP2 NOP58 ORC1 PABPC1 PDCD11 PES1 POLR1B PSMD14 RPF2 RPH3AL RPL5 RPN1 SUMO1 SUPT16H SUPT5H TRIM21

Column: pone.0130743.s006.xls-Top_1-Unnamed_7
Genes (34): BUD23 DKC1 ELP3 EMG1 FCF1 GTPBP4 GUK1 HAS1 IMP3 IMP4 KRR1 MCM2 MCM4 NCKAP1 NOP2 NOP58 NSA2 OSGEP PNO1 PSMC1 PSMC2 PSMC4 PUS7 PWP2 RFC1 RFC3 RFC4 RFC5 RSL24D1 SOFU1 TOP3A UTP11 WDR36 WDR46

Column: pone.0130743.s006.xls-Top_5-Unnamed_6
Genes (163): ABCC8 ACVRL1 ADA2 APOBEC3G ATXN7 ATXN7L3 BMS1 BTAF1 CCL14 CD1A CDC5L CDC73 CHD1 CWC22 DHX15 DHX38 DHX8 DKC1 DSN1 EBNA1BP2 ECPAS EMG1 ENG EPHB3 FAF1 GAR1 GTPBP4 HAS1 HEATR1 IMP3 IMP4 INO80 KAT2A KCNJ11 KRI1 KRR1 LSM1 LSM2 LSM4 LSM6 LSM7 MBD5 MCM2 MCM4 MED1 MED10 MED11 MED14 MED17 MED18 MED20 MED21 MED22 MED29 MED4 MED6 MED7 MED8 MPHOSPH10 MRTO4 NAB2 NAP1L3 NCBP2 NEDD4L NHP2 NIP7 NOL6 NOP14 NOP16 NOP2 NOP58 NOP9 NSA2 NUP107 NUP42 NUP93 NXF1 ORC1 PABPC1 PAK1IP1 PDCD11 PES1 PLRG1 POLR1A POLR1B POLR1C POLR1E POLR2B POLR2C POLR2D POLR2E POLR2G POLR2H POLR2I POLR2J POLR2L POLR3D POLR3K PRPF19 PRPF3 PRPF31 PSMC1 PSMC2 PSMC4 PSMC5 PSMD14 PUM3 PWP2 RASL10B RBM28 RPF1 RPF2 RPH3AL RPL5 RPN2 RRP1 RRP12 RRP9 RSL1D1 RSL24D1 RUVBL1 RUVBL2 SF3A1 SF3A3 SF3B3 SGF29 SH2D3A SMARCB1 SMARCC1 SNRNP200 SNRPD1 SNRPD2 SNRPD3 SOFU1 SUMO1 SUPT16H SUPT20H SUPT5H TADA1 TADA3 TAF1 TAF10 TAF12 TAF5 TAF6 TAF9 TBL3 TMEM171 TPK1 TRAF3IP2 TRIM21 TXNL4A URB1 UTP15 UTP20 UTP4 UTP6 VSX2 WDR12 WDR36 WDR46 XAB2 YAP1

Column: pone.0130743.s006.xls-Top_5-Unnamed_7
Genes (189): AATF ABCC8 ABCG2 ACVRL1 ALG1 ARRB1 BRF1 BUD23 BUD31 CDC40 CDC45 CDC6 CHL1 CIAO3 CLP1 CNOT1 CNOT9 CSE1L CUL3 CWC22 DCLRE1A DIS3 DKC1 DPH3 DTYMK DUSP12 ECPAS EDF1 ELP1 ELP2 ELP3 EMG1 ENG ESF1 EXOSC3 EXOSC9 FCF1 FEN1 GAR1 GINS3 GINS4 GNPNAT1 GTF2H3 GTF2H4 GTPBP4 GUK1 HAS1 HGH1 IDI1 IMP3 IMP4 KCNA1 KCNJ11 KRI1 KRR1 KTI12 LSM2 LSM3 LSM5 MAK16 MBD5 MCM2 MCM3 MCM4 MCM5 MCM6 MCM7 METTL1 MLH1 MNAT1 MPHOSPH10 MRE11 MRI1 MRTO4 NCAPG NCBP2 NCKAP1 NHP2 NOB1 NOL6 NOP10 NOP2 NOP58 NOP9 NR1I4 NR4A2 NSA2 NSMCE3 NUTF2 OGG1 OSGEP OTUB1 PABPC1 PCM1 PDCD11 PES1 PLAA PLRG1 PMS1 PNO1 POLR1A POLR1B POLR1C POLR2C POLR2E POLR2G POLR2H POLR2L POU3F3 PPARD PPP1R7 PRPF31 PSMC1 PSMC2 PSMC4 PUM3 PUS7 PWP1 PWP2 RAD1 RBM28 REXO4 RFC1 RFC2 RFC3 RFC4 RFC5 RIOK1 RNF20 RPF1 RPF2 RRAGC RRN3 RRP12 RRP8 RRP9 RSL24D1 RUVBL1 RUVBL2 SBDS SF3A2 SF3A3 SF3B3 SKP1 SMC1A SMC2 SMC3 SMC4 SNRNP200 SNRPD2 SNRPD3 SNU13 SOFU1 SSU72 SUMO1 SUPT16H SUPT4H1 TAL1 TBL3 TGFBR1 TOP1 TOP3A TP53RK TRIM33 TRIT1 TRMT112 TRMT5 TRMT61A TSR1 TXNL4A UBA1 UBA2 UBE2V2 UFD1 UTP11 UTP15 UTP18 UTP20 UTP23 UTP4 VSX2 WBP1 WDR36 WDR46 XAB2 XPO1 YJU2 ZMPSTE24 ZPR1

Column: pone.0130743.s006.xls-Top_10-Unnamed_7
Genes (351): AAR2 AATF ABCC8 ABCG2 ACVRL1 ADA2 ADI1 ALG1 APC2 ARRB1 ATR BRF1 BUD23 BUD31 CD1A CDC16 CDC23 CDC27 CDC40 CDC45 CDC5L CDC6 CDC73 CETN3 CFDP1 CHL1 CHTF8 CIAO1 CIAO3 CKS1B CLEC14A CLP1 CNOT1 CNOT9 CSE1L CTDP1 CTR9 CUL3 CWC22 DCLRE1A DDX19B DDX47 DDX52 DHX8 DIS3 DKC1 DMAP1 DNA2 DNAJC21 DNTTIP2 DPH3 DR1 DTYMK DUS1L DUS3L DUSP12 EBNA1BP2 ECPAS EDF1 ELF1 ELP1 ELP2 ELP3 ELP4 EMG1 ENG ERCC6 ESF1 EXOSC1 EXOSC10 EXOSC3 EXOSC4 EXOSC5 EXOSC9 FCF1 FEN1 FGF6 FPR3 GAR1 GINS3 GINS4 GLRX3 GLUD1 GNPNAT1 GPAT3 GRWD1 GTF2H1 GTF2H3 GTF2H4 GTF2H5 GTPBP4 GUK1 HAS1 HAT1 HFM1 HGH1 HIRA IDI1 IMP3 IMP4 INO80 ISY1 JAG2 KAT2A KCNA1 KCNJ11 KRI1 KRR1 KTI12 LEO1 LSM1 LSM12 LSM2 LSM3 LSM4 LSM5 LSM6 LSM7 LSM8 LTV1 MAK16 MAP2 MBD5 MCM2 MCM3 MCM4 MCM5 MCM6 MCM7 MED7 METTL1 MLH1 MLH3 MMS19 MNAT1 MPHOSPH10 MRE11 MRI1 MRTO4 MSH2 MSH6 MUS81 NAF1 NAP1L3 NCAPG NCBP2 NCKAP1 NDC80 NFYB NGDN NHP2 NLRP12 NOB1 NOL6 NOP10 NOP16 NOP2 NOP53 NOP58 NOP9 NOTCH1 NR1I4 NR4A2 NSA2 NSMCE3 NUDT5 NUP93 NUS1 NUTF2 NXF1 OGFOD1 OGG1 ORC1 ORC2 ORC4 ORC5 OSGEP OTUB1 PABPC1 PAF1 PAK1IP1 PCF11 PCM1 PDCD11 PES1 PEX5 PIF1 PLAA PLCG1 PLRG1 PMS1 PNO1 POLH POLR1A POLR1B POLR1C POLR1E POLR2C POLR2E POLR2G POLR2H POLR2I POLR2J POLR2L POLR3D POLR3K POMP POU3F3 PPARD PPP1R7 PPP4R3B PRPF3 PRPF31 PSMC1 PSMC2 PSMC4 PUM3 PUS1 PUS3 PUS7 PWP1 PWP2 RAD1 RAD18 RAD21 RAD51 RAI1 RANGRF RBBP5 RBM28 REV1 REV3L REXO4 RFC1 RFC2 RFC3 RFC4 RFC5 RIOK1 RNF20 RPF1 RPF2 RRAGC RRN3 RRP1 RRP12 RRP8 RRP9 RRS1 RSL24D1 RTF1 RUVBL1 RUVBL2 SBDS SF3A2 SF3A3 SF3B3 SH2D3A SHQ1 SKP1 SLC17A1 SLC25A33 SLU7 SMC1A SMC2 SMC3 SMC4 SMC5 SMC6 SNRNP200 SNRPD1 SNRPD2 SNRPD3 SNU13 SOFU1 SRCAP SRP68 SRP72 SSPN SSU72 SUMO1 SUPT16H SUPT4H1 SURF6 TAF1 TAF10 TAF13 TAF2 TAF5 TAF6 TAF7 TAF9 TAL1 TBL3 TDP1 TGFBR1 TGS1 TIPRL TMA16 TOM1 TOP1 TOP3A TP53RK TPRKB TRIM21 TRIM33 TRIT1 TRMT112 TRMT5 TRMT61A TRPC4 TRPC5 TRUB1 TSR1 TSR2 TTK TUBGCP2 TXNL4A UBA1 UBA2 UBE2I UBE2N UBE2V2 UCK1 UFD1 USP6 UTP11 UTP15 UTP18 UTP20 UTP23 UTP3 UTP4 UTP6 VPS72 VSX2 WBP1 WDHD1 WDR12 WDR26 WDR36 WDR43 WDR46 WDR82 XAB2 XPC XPO1 YEATS4 YJU2 ZMPSTE24 ZPR1

Column: pone.0130743.s006.xls-Top_10-Unnamed_16
Genes (316): AATF ABCC8 ABCE1 ACVRL1 AFG1L ALG1 ALG2 ARG1 ARHGEF1 ARRB1 ATG3 ATG7 ATP5PF ATP6V1B1 ATP6V1C2 ATP6V1D ATP6V1E2 BMS1 BRF1 BUD23 BUD31 CAP2 CCT2 CCT3 CCT4 CCT5 CCT6A CCT7 CCT8 CD151 CDC40 CDC45 CDIPT CHD1 CIAO3 CIRSR CLP1 COP1 COQ2 COQ3 COQ4 COQ5 COQ8A CSE1L CTU1 CWC22 CYTH1 DCLRE1A DENND2B DHODH DHX15 DHX16 DIS3 DKC1 DLST DPAGT1 DPH1 DPH2 DPH3 DPH5 DPM1 DPP6 DTD1 DTYMK DUSP12 EARS2 EDF1 EFNB1 EIF1 EIF3B ELP1 ELP2 ELP3 EMG1 ENG ESF1 EXOSC3 EXOSC9 FBP1 FCF1 FOSL1 FRS2 GAR1 GDI1 GET3 GINS3 GINS4 GNPNAT1 GPAA1 GPD1 GSX1 GTF2H4 GTPBP4 GUF1 GUK1 HAGH HAS1 HEATR1 HEMK2 HGH1 HSPD1 HSPE1 IDI1 IMP3 IMP4 ISCA2 ISYNA1 KCNA1 KCNJ11 KRR1 LSG1 MAK16 MAP2 MBD5 MCHR1 MCM2 MCM3 MCM4 MCM5 MCM6 MCM7 METTL1 MLH1 MOCS3 MPHOSPH10 MPST MRE11 MRI1 MRTO4 NAT1 NCKAP1 NEO1 NFS1 NHP2 NIP7 NMD3 NMT1 NOB1 NOL6 NOP10 NOP14 NOP2 NOP56 NOP58 NPLOC4 NR1I3 NR4A2 NSA2 NSF NSMCE3 OGDH OGG1 OSGEP PABPC1 PADI1 PCM1 PDCD11 PES1 PGK1 PGM2 PHB1 PIK3C3 PIM1 PLAA PLP1 PLP2 PLRG1 PMS1 PNO1 POLR1A POLR1B POLR1C POLR2B POLR2C POLR2E POLR2G POLR2H POLR2L POU3F3 PPP1R7 PRPF31 PSD PSMC1 PSMC2 PSMC4 PSMC5 PSMD14 PSMD3 PSMG2 PTH2 PUM3 PUS7 PWP1 PWP2 PYCR1 RAD1 RAD50 RBM28 RCC1 RER1 REXO4 RFC1 RFC2 RFC3 RFC4 RFC5 RFT1 RIOK1 RIOK2 RPF1 RPF2 RPH3AL RPL10 RPL18A RPL23A RPL28 RPL3 RPL30 RPL32 RPL35A RPL37A RPL38 RPL5 RPL7A RPLP0 RPN1 RPN2 RPS12 RPS13 RPS15 RPS2 RPS20 RPS3 RPS5 RRN3 RRP12 RRP8 RRP9 RSL24D1 RUVBL1 RUVBL2 SACM1L SBDS SCFD1 SEC61A1 SF3A3 SF3B3 SLC13A4 SMC2 SMC3 SMC4 SNF8 SNRPD2 SNRPD3 SNU13 SOFU1 SPOP SPTLC2 SRP54 SSU72 STIP1 STK3 SUMO1 SUPT16H SUPT4H1 SUPT5H SUPT6H TAL1 TBL3 TCP1 TIMM17A TMEM165 TOP1 TOP2A TOP3A TP53RK TPI1 TRAF3IP2 TRAPPC3 TRIT1 TRMT1 TRMT10A TRMT11 TRMT112 TRMT5 TRMT61A TSR1 TXNL4A UBA1 UBA2 UFD1 UPRT USP7 UTP11 UTP15 UTP18 UTP20 UTP23 UTP25 UTP4 VAC14 VCP VPS18 VPS29 VPS35 VPS45 VPS4A VSX2 WDR36 WDR46 XAB2 XPO1 YJU2 YKT6 ZMPSTE24 ZPR1

Column: pone.0130743.s008.xls-Top_1-The_true_essential_proteins_in_the_top_1_of_proteins_ranked_by_LSED-XC_methods_and_XC_methods_in_Mus_musculus
Caption: percentages of proteins ranked by LSED-XC methods and XC methods in Mus musculus, see **S4 Table**  The true essential proteins in the top percentages of proteins ranked by LSED-XC methods and XC methods in Mus musculus.(XLS)  Click here for additional data file
Genes (65): ALX4 APC BUB1B CERS2 CREBBP CSNK1E CTNNB1 CUL3 DYNLL1 EED EP300 ESRRB EWSR1 EZH2 FBXO32 FOXP3 HDAC1 HDAC2 HSPA8 HTT JUN L3MBTL2 LMNA MDM2 MYOD1 NANOG NCOA3 NDN NFE2 NPM1 NUB1 PLCB1 POLR2A POU5F1 PPP1CA PRPF8 RAD23B RARA RB1 RELA RNF2 RUNX1 SALL4 SET SF3A1 SIN3A SIRT1 SMAD1 SMAD2 SMAD3 SMAD4 SMARCA2 SMARCA4 SMURF1 SQSTM1 SUMO1 TBP TCF3 TLX3 TRAF6 TRIM28 UBC UBQLN1 VCP YBX1

Column: pone.0130743.s008.xls-Top_1-Unnamed_1
Genes (65): ALX4 CBL CERS2 CREBBP CSNK1E CTNNB1 CUL3 EED EP300 ESRRB EWSR1 EZH2 FBXO32 FOXP3 HDAC1 HDAC2 HDAC3 HSPA8 HTT JUN L3MBTL2 LMNA MDM2 MYOD1 NANOG NCOA3 NFE2 NPM1 NUB1 PLCB1 POLR2A POU5F1 PPARG PPP1CA PRPF8 RAD23B RARA RB1 RELA RNF2 RRP1B RUNX1 SALL4 SET SIN3A SIRT1 SMAD1 SMAD2 SMAD3 SMAD4 SMARCA2 SMARCA4 SMURF1 SNCA SQSTM1 SUMO1 TCF3 TLX3 TRAF6 TRIM28 UBC UBQLN1 VCP YBX1 YWHAZ

Column: pone.0130743.s008.xls-Top_1-Unnamed_2
Genes (65): AHI1 ARID1A CBL CDH2 CHD4 CUL3 DDX5 DHX9 DLG4 DNMT1 DNMT3A EED ESRRB EZH2 FOXP3 GRIN1 GRIN2A GRIN2B GTPBP4 HDAC1 HDAC2 HNRNPU INVS IQCB1 L3MBTL2 LRP1 MBD3 MKS1 MTA2 MYBBP1A NANOG NBR1 NONO NPHP1 NPHP4 NSD2 NSUN2 NUB1 NUCLEOLIN OGT PABPC1 PARP1 PBRM1 PHC1 PIK3R1 PLCB1 POLR2A POU5F1 RAD21 RAD23B RANBP2 RBBP4 RBBP7 RNF2 RUNX1 RYBP SALL4 SIN3A SMARCA4 SRC TCF3 TRIM28 TRRAP UBC YBX1

Column: pone.0130743.s008.xls-Top_1-Unnamed_3
Genes (65): ARID1A CHD4 CTNNB1 CUL3 DDX5 DHX9 DNMT1 DNMT3A EED ESRRB EZH2 FOXP3 GNL3 GTPBP4 HCFC1 HDAC1 HDAC2 HNRNPH2 HNRNPU HSPA8 ILF3 L3MBTL2 MBD3 MSH6 MTA1 MTA2 MYBBP1A NANOG NONO NPM1 NSD2 NSUN2 NUB1 NUCLEOLIN OGT PABPC1 PARP1 PBRM1 PHC1 PLCB1 POLR2A POU5F1 RAD21 RAD23B RANBP2 RBBP4 RBBP7 RNF2 RPS3 RRP1B RUNX1 RYBP SALL4 SIN3A SMARCA4 SMC1A SQSTM1 TCF3 TRIM28 TRRAP UBC UBQLN1 VCP YBX1 YWHAZ

Column: pone.0130743.s008.xls-Top_1-Unnamed_4
Genes (65): ALX4 APC CERS2 CHD4 CREBBP CSNK1E CTNNB1 DDB1 DNMT1 DYNLL1 EED EP300 ESRRB EWSR1 FBXO32 FOXP3 GSK3B HDAC1 HDAC2 HOXA1 HSPA8 HTT IKBKG JUN LDB1 LMNA NANOG NCOA3 NDN NFE2 NFE2L2 OGT PAX3 PLCB1 POLR2A POU5F1 PPP1CA PRKAA1 PRPF8 RAD23B RARA RB1 RELA RNF2 RUNX1 SALL4 SF3A1 SIN3A SMAD2 SMAD3 SMAD4 SMARCA4 SMURF1 SQSTM1 STAT3 TBP TCF3 TLX3 TRAF6 TRIM28 UBC UBQLN1 VCP YBX1 YWHAZ

Column: pone.0130743.s008.xls-Top_1-Unnamed_5
Genes (65): ARID1A CBLB CTCF CTNND1 DDB1 DDX41 DDX5 DNMT1 DNMT3A EED EP300 ESRRB EZH2 FOXP3 GATA4 GTPBP4 HCFC1 HDAC1 HDAC2 HNRNPU HSPA8 L3MBTL2 MSH6 MTA2 MYBBP1A MYOD1 NANOG NEDD4 NFKB2 NONO NSD2 NUCLEOLIN PARP1 PBRM1 PHC1 PML POLR2A POU5F1 PPP1CA PPP1CB PRKDC RAD21 RANBP2 RBBP4 RBBP7 RELA RNF2 RPL6 RPS3 RUNX1 RYBP SALL4 SFPQ SMAD3 SMARCA4 SMARCC1 SOX2 STAT3 STUB1 TARDBP TCF3 TRIM28 UBC UBE2N UBE4B

Column: pone.0130743.s008.xls-Top_1-Unnamed_6
Genes (65): ALX4 ANAPC1 ANAPC13 ANAPC2 ANAPC4 ANAPC5 BMI1 BUB1 BUB1B CBL CDC16 CDC23 CDC27 CDC5L CRY1 CTNNB1 CUL3 DDB1 EED EP300 ESRRB EZH2 FOXP3 HDAC1 HDAC2 IKBKG JARID2 KDM2B KNL1 L3MBTL2 LDB1 MAD2L1 MBD3 MIS12 MTA1 MTA2 NACC1 NANOG NDC80 NPM1 NUP107 NUP98 POU5F1 PRPF8 RAD21 RAD23B RBBP7 RNF2 SALL4 SIN3A SMAD2 SMAD3 SMAD4 SMARCA2 SMARCA4 SMC1A SNW1 SQSTM1 SSBP2 TCF3 TRAF6 UBC UBQLN1 VCP YBX1

Column: pone.0130743.s008.xls-Top_1-Unnamed_7
Genes (65): ANAPC10 ANAPC2 APRT AQR BCAS2 CDC16 CDC23 CDC27 CDC5L COPS4 COPS5 CRNKL1 CTR9 CWC15 DDX18 DHX15 DKC1 EFTUD2 EIF2S1 EIF3A EIF3E EIF3G EIF3L EIF6 GTPBP4 IGHMBP2 MCM5 NOP58 PHF5A PLRG1 PNO1 POLR1B POLR2A POLR2B PPIL1 PPP5C PRMT5 PRPF19 PRPF31 PRPF6 PRPF8 PSMA2 PSMB4 RPA1 RPL23 RPL3 RPS9 RRN3 RUVBL1 RUVBL2 SART1 SF3A1 SF3B3 SNRNP200 SNRNP40 SNRPD1 SNRPD2 SNRPD3 SNRPF SNW1 SYF2 TFIP11 UFD1 XAB2 XPO1

Column: pone.0130743.s008.xls-Top_1-Unnamed_9
Genes (63): CALM1 CBL CDK1 CFTR CREBBP CTNNB1 DCX DLG4 DYNLL1 EED EP300 ESRRB EWSR1 FBXO32 FOXP3 GRIN1 GRIN2B HDAC1 HDAC2 HOXA1 HTT INVS IQCB1 LMNA MAPK13 NANOG NBR1 NDN NFE2 NPHP1 NPHP4 NUB1 PLCB1 POU5F1 PRPF8 PSMD4 RAD23B RARA RNF2 SALL4 SET SH3KBP1 SIN3A SMAD2 SMAD3 SMAD4 SMARCA4 SMURF1 SMURF2 SNCA SQSTM1 TCF3 TFCP2L1 TGFBR1 TP53 TRAF6 TRIM28 UBC UBQLN1 VCP YBX1 YWHAE YWHAZ

Column: pone.0130743.s008.xls-Top_1-Unnamed_10
Genes (62): ACTB CALM1 CBL CDK1 CFTR CREBBP CTNNB1 DLG4 DYNLL1 EED EP300 ESRRB EWSR1 FBXO32 FOXP3 GRIN1 GRIN2B HDAC1 HDAC2 HSPA5 HSPA8 HTT INVS IQCB1 L3MBTL2 LMNA MAPK13 NANOG NBR1 NFE2 NPHP1 NPHP4 NPM1 NUB1 PLCB1 POU5F1 PSMD4 RAD23B RARA RNF2 SALL4 SH3KBP1 SIN3A SMAD2 SMAD3 SMAD4 SMARCA4 SMURF1 SNCA SQSTM1 TCF3 TFCP2L1 TGFBR1 TP53 TRAF6 TRIM28 UBC UBQLN1 VCP YBX1 YWHAE YWHAZ

Column: pone.0130743.s008.xls-Top_1-Unnamed_11
Genes (64): ANP32B ATP5F1A COPA DDX5 DNMT1 EED ENO1 EPRS1 FBXO32 FOXP3 GTPBP4 H2AC20 HNRNPF HNRNPH2 HNRNPM HNRNPU HSPA5 HSPA8 IQCB1 MYBBP1A NANOG NBR1 NPM1 NSUN2 NUB1 NUCLEOLIN PABPC1 PARP1 PKM PLCB1 PLEC POU5F1 PSMD4 QPCT RAD23B RNF2 RPL10 RPL14 RPL18A RPL22 RPL27 RPL3 RPL32 RPL4 RPL5 RPL6 RPL7 RPLP0 RPLP1 RPLP2 RPS3 SLC25A5 SQSTM1 SSB SYNCRIP TRIM28 TUBA1B TUBB UBC UBQLN1 VCP VIM YBX1 YWHAZ

Column: pone.0130743.s008.xls-Top_1-Unnamed_12
Genes (64): ANP32B ATP5F1A COPA DDX5 DNMT1 EED ENO1 EPRS1 ERMAP FBXO32 FOXP3 GTPBP4 H2AC20 HNRNPF HNRNPH2 HNRNPM HNRNPU HSPA5 HSPA8 IQCB1 MYBBP1A NANOG NBR1 NPM1 NSUN2 NUB1 NUCLEOLIN PABPC1 PARP1 PKM PLCB1 PLEC POU5F1 PSMD4 RAD23B RNF2 RPL10 RPL14 RPL18A RPL22 RPL27 RPL3 RPL32 RPL4 RPL5 RPL6 RPL7 RPLP0 RPLP1 RPLP2 RPS3 SLC25A5 SQSTM1 SSB SYNCRIP TRIM28 TUBA1B TUBB UBC UBQLN1 VCP VIM YBX1 YWHAZ

Column: pone.0130743.s008.xls-Top_1-Unnamed_13
Genes (65): CALM1 CBL CCNB1IP1 CDK1 CFTR CTNNB1 DDB1 DLG4 DYNLL1 EED EP300 ESRRB EWSR1 FBXO32 FOXP3 GRIN1 GRIN2B GSK3B HDAC1 HOXA1 HSP90AB1 HSPA5 HSPA8 HTT INVS IQCB1 LMNA MBP NANOG NDN NEDD4 NFE2 NPHP4 OGT PLCB1 PLK1 POU5F1 PPP1CA PPP1CC PRKAA1 PRNP PRPF8 RAD23B RARA RNF2 SET SH3KBP1 SIN3A SMAD3 SMAD4 SMARCA4 SMURF1 SNCA SQSTM1 TCF3 TGFBR1 TP53 TRAF6 TRIM28 UBC UBQLN1 VCP YBX1 YWHAE YWHAZ

Column: pone.0130743.s008.xls-Top_1-Unnamed_14
Genes (65): ACTB ACTG1 AP2B1 BAX CALM1 CBLB CDK1 CHD4 CTNNB1 CTNND1 CTTN CUL3 DDB1 DLG4 DNMT1 DYNC1H1 EED FOXP3 GATA4 GSK3B HDAC1 HSP90AA1 HSP90AB1 HSPA5 HSPA8 HSPD1 HTT L3MBTL2 MAPK1 NANOG NEDD4 NONO NPM1 NUCLEOLIN OGT PARP1 PDCD6IP PLEC POLR2A POU5F1 PPP1CA PPP1CC PPP2CB PPP2R1A PRKDC PSMD2 RNF2 RPS3 RYBP SALL4 SMARCA4 SNCA SQSTM1 STAT3 TCP1 TRIM28 UBC UBE2N VCP VDAC3 VIM YBX1 YWHAB YWHAG YWHAZ

Column: pone.0130743.s008.xls-Top_1-Unnamed_15
Genes (63): ANAPC1 ANAPC5 BMPR1B BUB1B CALM1 CBL CDC16 CDC20 CDC23 CDC5L CDK1 CTNNB1 CUL1 DDB1 DLG4 DYNC1H1 DYNLL1 EED ESRRB FOXP3 GRIN1 GRIN2B HDAC1 HDAC2 IKBKG INVS IQCB1 L3MBTL2 LMNA MTA2 NANOG NBR1 NPHP1 NPHP4 NPM1 POU5F1 PRPF8 PSMD4 RAD23B RNF2 SALL4 SIN3A SMAD2 SMAD3 SMAD4 SMARCA2 SMARCA4 SNCA SNU13 SNW1 SQSTM1 TFCP2L1 TGFBR1 TRAF6 TUBG1 UBC UBQLN1 VCP WWTR1 YAP1 YBX1 YWHAE YWHAZ

Column: pone.0130743.s008.xls-Top_1-Unnamed_16
Genes (65): AQR ARCN1 ATG3 ATG7 ATP5F1C BCAS2 CCDC12 CCT2 CCT3 CCT4 CCT5 CCT7 CDC5L COPA COPB1 COPB2 CRNKL1 CTR9 CWC15 DHX15 EFTUD2 EIF3A EIF3B EIF3C EIF3D EIF3M EIF6 MTOR PHF5A PLRG1 PRPF19 PRPF6 PRPF8 PSMA1 PSMA2 PSMB4 PSMC2 PSMD14 PSMD7 RER1 RPL23 RPS9 RUVBL1 RUVBL2 SART1 SBDS SF3A1 SF3B3 SNRNP200 SNRPD1 SNW1 SYF2 TCP1 TFIP11 TTC27 UFD1 VCP VPS11 VPS16 VPS18 VPS29 VPS35 VPS41 VPS45 XAB2

Column: pone.0130743.s008.xls-Top_5-The_true_essential_proteins_in_the_top_5_of_proteins_ranked_by_LSED-XC_methods_and_XC_methods_in_Mus_musculus
Genes (329): ABL1 ACTB AKT1 ALX4 ANAPC1 ANAPC2 ANAPC5 ANAPC7 APC AR ARID1A ARID1B ASH2L ATF2 ATF4 ATF7IP ATM AURKB AXIN1 BAX BCL2 BMAL1 BMI1 BRCA1 BTRC BUB1 BUB1B CBX1 CBX2 CBX5 CCNB1 CCND1 CCNE1 CDC16 CDC23 CDC27 CDC5L CDK4 CDKN1A CDKN1B CEBPA CEBPB CERS2 CHD4 CITED4 CLOCK CNOT3 COPS2 COPS5 CPNE1 CREB1 CREBBP CRY1 CRY2 CSNK1E CSNK2A1 CTBP1 CTBP2 CTCF CTNNB1 CUL3 DDB1 DDX5 DHX9 DLX1 DLX5 DMRT2 DNMT1 DNMT3A DNMT3B DYNLL1 E2F1 EED EGFR EHMT2 EMX1 EP300 ERCC8 ESR1 ESRRB EWSR1 EYA1 EZH2 FBXO32 FBXW7 FOS FOXP3 FYN GATA1 GATA4 GATA6 GLI2 GLI3 GMEB2 GMNN GPS1 GSK3B GTF2A1 GTF2E1 H2AC20 H3-3A HDAC1 HDAC2 HDAC3 HDAC5 HIF1A HNRNPU HOXA1 HOXA9 HOXB8 HSPA1B HSPA5 HSPA8 HTT ID3 IKBKB IKBKG IKZF1 IQCB1 IRAK1 ITPR1 JAK2 JARID2 JDP2 JUN KAT2B KAT5 KAT8 KDM2B KIT L3MBTL2 LDB1 LDB2 LEF1 LMNA MAD2L1 MAP3K7 MAPK1 MAPK14 MAPK8 MAX MBD3 MDM2 MECP2 MED16 MEIS1 MIS12 MKI67 MORF4L1 MSX1 MTA1 MTA2 MTF2 MYB MYBBP1A MYC MYOD1 NACC1 NANOG NCOA1 NCOA2 NCOA3 NCOR1 NCOR2 NDC80 NDN NFE2 NFE2L2 NFKB1 NFKB2 NFKBIA NKX2-1 NKX2-5 NONO NOTCH1 NPHP4 NPM1 NR0B1 NR0B2 NR3C1 NRIP1 NSD2 NUB1 NUCLEOLIN NUP188 NUP214 NUP88 NUP98 OGT OTX2 PABPC1 PARP1 PAX3 PAX6 PBX1 PBX3 PCBD1 PCNA PDS5A PER1 PHB2 PHC1 PHC2 PIAS1 PIN1 PKM PKNOX1 PLCB1 PLK1 PML POLR2A POU2F1 POU5F1 PPARA PPARD PPARG PPARGC1A PPP1CA PPP1CC PPP2CA PRKAA1 PRMT1 PRMT5 PRPF8 PURA RAD21 RAD23B RANBP2 RANGAP1 RARA RB1 RBBP4 RBBP7 RBM39 RELA REST RING1 RNF2 RPL4 RRP1B RUNX1 RUNX2 RXRA RXRG RYBP SALL1 SALL4 SERBP1 SERTAD1 SET SF3A1 SFPQ SGO2 SHOC2 SIN3A SIN3B SIRT1 SIX1 SMAD1 SMAD2 SMAD3 SMAD4 SMAD5 SMAD7 SMARCA2 SMARCA4 SMARCB1 SMARCC1 SMARCD1 SMARCE1 SMC1A SMC3 SMURF1 SNW1 SOCS1 SOD1 SOX10 SOX2 SOX8 SP1 SPI1 SQSTM1 SRF SRY SSBP2 SSBP3 STAG2 STAT1 STAT3 STUB1 SUFU SUMO1 SUMO2 TAL1 TARDBP TBP TCF12 TCF3 TCF4 TET1 TGFBR1 THRB TIMELESS TLE1 TLX3 TNFAIP3 TRAF6 TRIM28 TRIM69 TUBB UBC UBE2I UBQLN1 UBTF UHRF1 USP2 VCP WDR5 WWTR1 XPO1 YAP1 YBX1 YWHAB YY1 ZBTB16 ZFP42 ZFPM1 ZNF292 ZWINT

Column: pone.0130743.s008.xls-Top_5-Unnamed_1
Genes (329): ACTB ALX4 APC AR ARID1A ARID1B ASH2L ATF2 ATF4 ATM AURKB AXIN1 BCL2 BMAL1 BMI1 BRCA1 BTRC BUB1 BUB1B CBL CBX1 CBX2 CBX5 CCND1 CCNE1 CDC16 CDC23 CDC5L CDK4 CDKN1A CDKN1B CEBPA CEBPB CERS2 CHD4 CITED4 CLOCK COPS2 COPS5 CREB1 CREBBP CRY1 CRY2 CSNK1E CSNK2A1 CTBP1 CTBP2 CTCF CTNNB1 CUL3 DDB1 DDX5 DHX9 DLX5 DMAP1 DMRT2 DNMT1 DNMT3A DNMT3B DPF2 DYNLL1 E2F1 EED EGFR EHMT2 EMX1 EP300 EP400 ERCC8 ESR1 ESRRB EWSR1 EZH2 FBXO32 FBXW7 FOS FOXP3 FYN GATA1 GATA4 GATA6 GMEB2 GMNN GRB2 GSK3B GTF2A1 GTF2E1 H2AC20 H3-3A HCFC1 HDAC1 HDAC2 HDAC3 HDAC5 HIF1A HNRNPF HNRNPH2 HNRNPU HOXA1 HOXA9 HOXB8 HSPA1B HSPA5 HSPA8 HSPA9 HTT IKBKG IKZF1 INVS IRAK1 ITCH ITPR1 JAK2 JARID2 JDP2 JUN KAT2A KAT2B KAT5 KAT8 KDM2B KIT L3MBTL2 LDB1 LDB2 LEF1 LMNA MAD2L1 MAP3K7 MAPK1 MAPK14 MAX MBD3 MBP MDM2 MECP2 MED16 MEIS1 MIS12 MIXL1 MKI67 MORF4L1 MTA1 MTA2 MTF2 MYB MYBBP1A MYC MYOD1 NACA NACC1 NANOG NCOA1 NCOA2 NCOA3 NCOR1 NCOR2 NDC80 NDN NEDD4 NFE2 NFE2L2 NFKB1 NFKB2 NFKBIA NONO NOTCH1 NPM1 NR0B1 NR0B2 NR3C1 NRIP1 NSD2 NSUN2 NUB1 NUCLEOLIN NUP188 NUP214 NUP88 NUP98 OGT PABPC1 PARP1 PAX3 PAX6 PBX1 PBX3 PCBD1 PCNA PDS5A PER1 PHB2 PHC1 PIAS1 PIK3R1 PIN1 PKM PKNOX1 PLCB1 PLK1 PML POLR2A POU2F1 POU5F1 PPARA PPARD PPARG PPARGC1A PPP1CA PPP1CC PPP2CA PRKCZ PRMT1 PRMT5 PRPF8 PURA RAD21 RAD23B RAI14 RANBP2 RANGAP1 RARA RB1 RBBP4 RBBP7 RBM39 RELA REST RIF1 RING1 RNF2 RPL4 RPS3 RRP1B RUNX1 RUNX2 RUVBL2 RXRA RXRG RYBP SALL1 SALL4 SERBP1 SERTAD1 SET SF1 SF3A1 SFPQ SGO2 SHC1 SHOC2 SIN3A SIN3B SIRT1 SMAD1 SMAD2 SMAD3 SMAD4 SMAD5 SMAD7 SMARCA2 SMARCA4 SMARCB1 SMARCC1 SMARCC2 SMARCD1 SMARCD3 SMARCE1 SMC1A SMC3 SMURF1 SNCA SNW1 SOCS1 SOD1 SOX10 SOX2 SOX8 SP1 SP3 SPI1 SQSTM1 SRC SRY SSBP2 SSBP3 STAG2 STAT1 STAT3 STUB1 SUFU SUMO1 SUMO2 SYNCRIP TAL1 TARDBP TBP TCF12 TCF3 TET1 THRB TLE1 TLX3 TNFAIP3 TRAF6 TRIM28 TRIM35 TUBB UBC UBE2I UBE2N UBQLN1 UBTF USP2 VCP WDR5 WWTR1 XPO1 YAP1 YBX1 YWHAB YWHAZ YY1 ZBTB16 ZFP42 ZFPM1 ZMYM2 ZNF292 ZWINT

Column: pone.0130743.s008.xls-Top_5-Unnamed_2
Genes (323): AFDN AHCTF1 AHI1 ALYREF ANP32B APEX1 ARC ARID1A ASH2L BAX BAZ1A BCLAF1 BMI1 BOP1 CBL CBX8 CCT4 CCT5 CDC5L CDH2 CEBPZ CEP290 CHD4 CHD7 CPSF1 CPSF2 CPSF6 CSE1L CSNK2A1 CTCF CTNND1 CUL3 CUL4B DDB1 DDX1 DDX17 DDX19A DDX21 DDX27 DDX41 DDX47 DDX5 DDX51 DDX56 DHX36 DHX9 DIDO1 DIMT1 DKK1 DLG2 DLG3 DLG4 DNM2 DNMT1 DNMT3A DNMT3B DNMT3L DPF2 EED EHMT2 EIF2S1 EIF6 ELAVL1 EP300 EP400 EPS8 ERCC3 ESRRB EWSR1 EZH1 EZH2 FBXO32 FIZ1 FOXP3 FRG1 FTSJ3 FXR1 GATA4 GATAD2A GATAD2B GNL3 GRIN1 GRIN2A GRIN2B GRIN2C GRM1 GTF3C1 GTPBP4 H1-2 H2AC20 HADHA HCFC1 HDAC1 HDAC2 HELLS HNRNPA0 HNRNPA1 HNRNPF HNRNPH2 HNRNPK HNRNPL HNRNPM HNRNPU HUWE1 IARS1 IGF2BP1 IK ILF2 ILF3 IMP4 INTS1 INTS3 INVS IQCB1 IQGAP1 ISG20L2 JARID2 KDM2B KIF4A KPNB1 KRT1 KRT10 KRT14 KRT15 KRT16 KRT17 KRT2 KRT5 KRT6A KRT73 KRT76 KRT77 KRT9 L3MBTL2 LAS1L LIG3 LMNB1 LRP1 MAD1L1 MAD2L1 MAK16 MAPK1 MAPK3 MARK2 MATR3 MBD3 MBP MCM3 MCM5 MEN1 MKS1 MSH2 MSH6 MTA2 MTF2 MYBBP1A NACC1 NANOG NBR1 NFKB2 NIFK NKRF NOC4L NOL10 NOL6 NONO NOP14 NPHP1 NPHP4 NPM3 NR0B1 NSD2 NSF NSUN2 NUB1 NUCLEOLIN NUP155 NUP188 NUP214 NUP88 NUP93 NVL OGT PABPC1 PARP1 PATJ PBRM1 PCBP2 PCGF1 PCGF2 PCGF5 PCGF6 PCNA PDS5A PHC1 PIK3R1 PKM PLCB1 PLCG1 PLK1 PML POGZ POLD1 POLR2A POLR2B POLR2H POU5F1 PPP1CA PPP1CB PPP1CC PPP2CB PRKAA1 PRKACA PRKAR2B PRKCB PRKDC PRPF6 PRPF8 PSMC1 PSMC4 PSPC1 PTGES3 PWP2 RACK1 RAD21 RAD23B RAF1 RAI14 RAN RANBP2 RANGAP1 RARA RARS1 RBBP4 RBBP7 RBM14 RBM19 RBM28 RBM39 RBM5 RELA RFC4 RFC5 RIF1 RING1 RNF2 RPL5 RPN2 RPS27 RRP12 RRP9 RUNX1 RUVBL1 RUVBL2 RYBP SALL1 SALL4 SF3A1 SF3B1 SFPQ SFRP1 SFRP2 SIN3A SLTM SMARCA2 SMARCA4 SMARCC1 SMARCD1 SMC1A SMC3 SMCHD1 SND1 SNRPD1 SOX2 SP1 SRC SRP68 SSB SSRP1 STAG1 STAG2 STAT3 STUB1 SUPT16H SUPT6H SUZ12 SYMPK SYNCRIP TARDBP TBL3 TCF3 TCP1 TENT2 TET1 TEX10 TFIP11 TNPO1 TOP1 TRIM25 TRIM28 TRIM35 TRRAP TUBA1A TUBA1B TUBB TUBGCP2 UBA2 UBC UBE2N UBE4B UPF1 WDR18 WDR3 WDR5 WNT3A XAB2 XPO1 XPO4 XRCC1 YBX1 YWHAB ZFP42 ZFR

Column: pone.0130743.s008.xls-Top_5-Unnamed_3
Genes (325): ACTB AFDN AHCTF1 ALYREF ANP32B APEX1 ARID1A ASH2L BAX BAZ1A BCLAF1 BMI1 BOP1 CBLB CBX8 CCAR1 CCT2 CCT4 CCT5 CDC5L CEBPZ CHD4 CHD7 CLK3 CPSF1 CPSF2 CPSF6 CSE1L CSNK2A1 CTCF CTNNB1 CTNND1 CUL3 CUL4B DDB1 DDX1 DDX17 DDX19A DDX21 DDX27 DDX41 DDX47 DDX5 DDX51 DDX56 DHX36 DHX9 DIDO1 DIMT1 DMAP1 DNM2 DNMT1 DNMT3A DNMT3B DNMT3L DPF2 DYNLL1 EED EHMT2 EIF2S1 EIF3G EIF3L EIF6 ELAVL1 EP300 EP400 ERCC3 ESRRB EWSR1 EZH1 EZH2 FANCD2 FBXO32 FIZ1 FLNA FOXP3 FRG1 FTSJ3 FUS FXR1 GATA4 GATAD2A GATAD2B GNL3 GSK3B GTF3C1 GTPBP4 H1-2 H2AC20 HADHA HCFC1 HDAC1 HDAC2 HELLS HNRNPA0 HNRNPA1 HNRNPF HNRNPH2 HNRNPK HNRNPL HNRNPLL HNRNPM HNRNPU HSPA5 HSPA8 HSPA9 HTT HUWE1 IARS1 IGF2BP1 IK ILF2 ILF3 IMP4 INTS1 INTS3 IQGAP1 ISG20L2 JARID2 KDM2B KIF20B KIF4A KPNA4 KPNB1 KRT8 L3MBTL2 LAS1L LIG3 LMNA LMNB1 MAD1L1 MAD2L1 MAK16 MAP2K1 MAPK1 MARK2 MATR3 MBD3 MCM3 MCM5 MEN1 MSH2 MSH6 MTA1 MTA2 MTF2 MYBBP1A NACC1 NANOG NEDD4 NFKB2 NIFK NKRF NOC4L NOL10 NOL6 NONO NOP14 NPM1 NPM3 NR0B1 NSD2 NSUN2 NUB1 NUCLEOLIN NUP155 NUP188 NUP214 NUP88 NUP93 NVL OGT PABPC1 PARP1 PBRM1 PCBP1 PCBP2 PCGF1 PCGF2 PCGF5 PCGF6 PCNA PDS5A PFN1 PHB2 PHC1 PKM PLCB1 PLK1 PML POGZ POLD1 POLR2A POLR2B POLR2H POU5F1 PPP1CA PPP1CB PPP1CC PPP2CB PRKAA1 PRKDC PRPF6 PRPF8 PSMC1 PSMC4 PSPC1 PTGES3 PWP2 RACK1 RAD21 RAD23B RAI14 RAN RANBP2 RANGAP1 RARA RARS1 RBBP4 RBBP7 RBM14 RBM19 RBM28 RBM39 RBM5 RBM8A RELA RFC4 RFC5 RIF1 RING1 RNF2 RPL10 RPL23 RPL3 RPL4 RPL5 RPL6 RPLP0 RPN2 RPS14 RPS24 RPS25 RPS27 RPS3 RPS9 RRP12 RRP1B RRP9 RUNX1 RUVBL1 RUVBL2 RYBP SALL1 SALL4 SET SF3A1 SF3B1 SFPQ SIN3A SLTM SMARCA2 SMARCA4 SMARCB1 SMARCC1 SMARCD1 SMC1A SMC3 SMCHD1 SNCA SND1 SNRPD1 SNRPD3 SOX2 SP1 SQSTM1 SRP68 SSB SSRP1 STAG1 STAG2 STAT3 STK38 STUB1 SUMO1 SUPT16H SUPT6H SUZ12 SYMPK SYNCRIP TARDBP TBL3 TCF3 TCP1 TENT2 TET1 TEX10 TFIP11 TNPO1 TOP1 TRIM25 TRIM28 TRIM35 TRRAP TUBB TUBGCP2 UBA2 UBC UBE2N UBE4B UBQLN1 UPF1 VCP WDR18 WDR3 WDR5 XAB2 XPO1 XPO4 XRCC1 YBX1 YWHAB YWHAZ ZFP42 ZFR

Column: pone.0130743.s008.xls-Top_5-Unnamed_4
Genes (326): ABL1 ABRAXAS2 ACTB AKT1 ALX4 APC AR ARID1A ARIH2 ASH2L ATF2 ATF4 ATM ATXN3 AURKA BAX BCL2 BMAL1 BRCA1 BUB1B CACYBP CAND2 CARM1 CBL CBLB CBX1 CBX5 CCNB1 CCND1 CD2AP CDC5L CDK4 CDKN1B CEBPA CEBPB CEP290 CERS2 CFL1 CFTR CHD4 CITED4 CLP1 CNOT3 COTL1 CPNE1 CREB1 CREBBP CRY1 CSNK1E CSNK2A1 CTBP2 CTCF CTNNB1 CUL3 CUL5 CXXC1 DDB1 DDX41 DDX5 DHX9 DNAJB6 DNMT1 DNMT3A DYNLL1 E2F1 EDC4 EED EEF1A1 EGFR ELOC EMX1 EP300 EPS15L1 ERBB2 ERCC3 ESR1 ESRRA ESRRB EWSR1 EYA1 EZH2 FANCC FANCD2 FBXO32 FBXW7 FMN1 FOS FOXP3 FYN GATA1 GATA4 GATA6 GLI2 GMEB2 GMNN GRB2 GSK3B GSTP1 GTF2A1 GTF2B GTF2E1 GTF3C1 GTF3C6 H1-2 H3-3A HCFC1 HDAC1 HDAC2 HDAC3 HDAC5 HESX1 HIF1A HNRNPC HNRNPU HOXA1 HOXA9 HOXB8 HSPA1B HSPA5 HSPA8 HSPA9 HTT IKBKG INVS IQCB1 IQGAP1 IRAK1 IRS1 ITPR1 ITSN1 JAK2 JARID2 JDP2 JUN JUNB KAT5 KAT8 KDM2B KIT KPNB1 L3MBTL2 LDB1 LGALS3 LIMK1 LIN54 LMNA LPXN MAD2L1 MAP3K7 MAPK1 MAPK14 MAPK8 MAX MBP MCM6 MDM2 MECP2 MED16 MEN1 MIS12 MTA1 MTF2 MYBBP1A MYOCD MYOD1 NACC1 NANOG NAP1L2 NCOA3 NCOR1 NCOR2 NDC80 NDN NEDD4 NEDD8 NEK9 NFATC3 NFE2 NFE2L2 NFKB1 NFKB2 NFKBIA NFKBIZ NKX2-1 NONO NPHP4 NPM1 NR0B1 NR3C1 NUB1 NUP107 NUP214 NUP88 NXF1 OGT OTX2 PAFAH1B1 PARP1 PAX3 PAX6 PBX1 PBX3 PCBD1 PCNA PER1 PHB2 PHC1 PIAS1 PIK3R1 PKM PKNOX1 PLCB1 PLK1 PML POLR2A POU2F1 POU5F1 PPARG PPP1CA PPP1CB PPP1CC PPP2CB PRKAA1 PRKACA PRKACB PRMT5 PRPF8 RAD18 RAD21 RAD23B RAG1 RAI14 RAN RANBP2 RARA RASSF1 RB1 RBBP4 RBBP7 RBM39 RELA RERE RHEB RHOA RNF2 RRP1B RUNX1 RUNX1T1 RUNX2 SALL4 SERTAD1 SET SF3A1 SHPRH SIAH1 SIN3A SIN3B SIRT1 SIX1 SMAD1 SMAD2 SMAD3 SMAD4 SMARCA2 SMARCA4 SMARCB1 SMARCC1 SMARCD1 SMARCE1 SMC3 SMC5 SMC6 SMURF1 SOCS1 SOD1 SOX10 SOX2 SOX8 SP1 SPI1 SQSTM1 SSBP2 SSBP3 STAT1 STAT3 STUB1 SUMO1 SUMO2 TARDBP TBP TBX21 TCF3 TET1 TGFBR1 TLX3 TNFAIP3 TRAF6 TRIM28 TRIM35 TRIM69 TRPS1 TSG101 UBC UBE2E1 UBE2E3 UBE2I UBE2N UBE2W UBE4B UBQLN1 UBTF UHRF1 VCP WDR5 WWTR1 XPO1 XRCC5 YAP1 YBX1 YWHAB YWHAE YWHAZ ZBTB16 ZBTB3 ZNF292 ZWINT

Column: pone.0130743.s008.xls-Top_5-Unnamed_5
Genes (325): AFDN AHCTF1 ALYREF ANP32B APEX1 AR ARID1A ASH2L BAZ1A BCLAF1 BMI1 BOP1 BPTF CARM1 CBL CBLB CBX8 CCAR1 CCNE1 CDC5L CDK4 CEBPB CEBPZ CHD7 CLK3 CPSF1 CPSF2 CPSF6 CREBBP CRY1 CSE1L CSNK1E CSNK2A1 CTBP2 CTCF CTNND1 CUL4B DDB1 DDX1 DDX17 DDX19A DDX27 DDX41 DDX47 DDX5 DDX51 DDX56 DHX36 DIDO1 DIMT1 DMAP1 DNMT1 DNMT3A DNMT3B DNMT3L E2F1 EED EEF1A1 EHMT2 EIF2S1 EIF3G EIF3L EIF6 ELAVL1 ELOC EP300 ERCC3 ESRRB EWSR1 EZH2 FANCD2 FIZ1 FOS FOXP3 FRG1 FTSJ3 FUS FXR1 GATA4 GATAD2A GNL3 GSC GTF2E1 GTF3C1 GTPBP4 H1-2 H2AC20 HADHA HCFC1 HDAC1 HDAC2 HELLS HNRNPA0 HNRNPA2B1 HNRNPC HNRNPD HNRNPF HNRNPK HNRNPL HNRNPLL HNRNPM HNRNPU HSPA8 HSPH1 HUWE1 IARS1 IGF2BP1 IK IKBKG IKZF1 ILF2 ILF3 IMP4 INTS1 INTS3 ISG20L2 JARID2 JUN KDM2B KIF20B KPNB1 L3MBTL2 LAS1L LIG3 MAK16 MARK2 MATR3 MAX MBD3 MCM5 MDM2 MEN1 MITF MSH2 MSH6 MTA2 MTF2 MYBBP1A MYOD1 NACC1 NANOG NCAPD2 NCOA3 NEDD4 NFATC1 NFKB2 NIFK NKRF NOC4L NOL10 NOL6 NONO NOP14 NPM3 NR0B1 NSD1 NSD2 NUB1 NUCLEOLIN NUMB NUP155 NUP188 NUP214 NUP88 NUP93 NVL PABPC1 PAK2 PARP1 PAX3 PBRM1 PCBP1 PCBP2 PCGF1 PCGF2 PCGF5 PCGF6 PCNA PDS5A PER1 PHC1 PKM PLCB1 PML POGZ POLD1 POLR2A POLR2B POLR2H POU5F1 PPARG PPP1CA PPP1CB PRKAA1 PRKDC PRPF6 PRPF8 PSMC1 PSMC4 PSPC1 PWP2 RAD21 RAD23B RAD50 RAN RANBP2 RARA RARS1 RBBP4 RBBP7 RBM14 RBM19 RBM28 RBM39 RBM5 RBM8A RELA REST RFC4 RFC5 RIF1 RING1 RNF2 RPL10 RPL23 RPL3 RPL4 RPL5 RPL6 RPLP0 RPN2 RPS14 RPS24 RPS25 RPS27 RPS3 RPS3A RPS9 RPSA RRP12 RRP1B RRP9 RUNX1 RUNX2 RUVBL1 RUVBL2 RYBP SALL1 SALL4 SF3A1 SF3B1 SF3B3 SFPQ SIN3A SIRT1 SLTM SMAD2 SMAD3 SMARCA1 SMARCA4 SMARCB1 SMARCC1 SMARCC2 SMARCD1 SMARCE1 SMC1A SMC3 SMCHD1 SMURF1 SND1 SNRPD1 SOX2 SP1 SRP68 SSB SSRP1 STAG1 STAT1 STAT3 STAT5A STUB1 SUMO1 SUPT16H SUPT5H SUPT6H SUZ12 SYMPK SYNCRIP TARDBP TBL3 TCF3 TENT2 TET1 TEX10 TFIP11 TNPO1 TOP1 TRAF6 TRIM25 TRIM28 TRIM35 TRRAP UBA2 UBC UBE2I UBE2N UBE4B UFD1 UPF1 WDR18 WDR3 WDR33 WDR5 WWP2 XAB2 XPO1 XPO4 XRCC1 YBX1 YWHAB YY1 ZCCHC8 ZFP42 ZFR ZMYM2
